Paper: PMC3634068
Source: Rummagene, which extracts columns of genes from supplementary tables. Genes are given as human symbols even where the study used another organism, and not in the table's order.

Column: pone.0060368.s001.xls-Table_S1-Gene_Symbol
Caption: variation (CV), the highest expression value(s) (Max) and the lowest value(s) (Min) (summarized in **Table S1**)  The inter-individual variability of 374 DMETs among 427 human liver samples. (XLS)  Click here for additional data file
Genes (367): SLC22A16 EXOC6 SAT1 SLC22A3 UGT1A6 SLCO5A1 PON3 ADH6 EPHX2 SLC10A1 SLCO2A1 SLCO3A1 FMO4 GSTK1 CYP1B1 FMO2 NQO1 ABCC10 SLC3A2 CES2 SLC22A17 CYP4A11 CYP2B6 ADH4 CYP1A1 NAT2 SLC6A6 ABCA7 CES5A SLC16A6 UGT1A4 EPHX1 ALB COMT SLC22A5 CYP24A1 UGT2B4 CYP46A1 GSTM3 ABCF3 SLC7A11 GPX2 CYP7A1 SLC16A1 CYP2C8 SULT4A1 ABCC3 ADHFE1 CYP2C9 MVP GPX1 CYP11A1 SLC3A1 GSTM4 SLC7A8 RPL13 CYP11B1 SLC5A4 ABCD4 CYP4B1 ACSM1 CYP2E1 SLC16A9 GPX6 UGT3A1 CYP21A2 CYP4Z1 ABCA3 MAT1A GSTP1 SLC29A1 CYP2C19 CYP26C1 RALBP1 ABCA6 AADAC HMGCR POR SLC22A23 AOX1 NR1I2 UGT2A1 ABCG5 ABCB7 ACSM3 PPARD SLCO2B1 ADH1A GSTA1 CYP27B1 CHST9 ACSL3 UGT1A7 CROT SLC16A11 GSTO2 SLC28A2 UGT1A1 CHST6 CBR1 SLC16A4 ABCF1 ABCA5 PTGES MAOB CYP4F2 ALDH7A1 CHST13 ARSA ABCC2 SLCO4A1 B2M CYP19A1 CYP20A1 GAMT SLC7A5 CYP26A1 UGT2B15 CYP2A6 ALDH2 AANAT CBR3 SULT1A1 SLC22A9 CYP26B1 SLC22A10 SLC22A6 ABCA13 ALDH8A1 ARNT PPARA SLC38A2 ESD XDH GSTZ1 DHRS2 CYP7B1 FMO5 CHST1 SLC13A1 SLC2A1 GSTT1 PTGS1 CES3 SLC22A15 GSTM5 ABCD2 ABCB4 CES1 SLC38A5 CYP3A7 TBXAS1 SLC16A2 SULT2A1 CYP11B2 ABCA1 ABCA8 ABCG8 NR3C1 ASMT SLC16A8 GNMT GSTA5 VKORC1 UGT2B17 SETD4 CYP51A1 CHST10 ALDH6A1 UGT1A10 UGT2A3 ABCA10 AQP1 CYP3A43 PON1 CHST8 ABCC8 VDAC2 ATP7B SLC2A2 NR1I3 ADH1B CYP3A5 SLC22A12 ALDH3A1 SULT1C3 CYP2D6 FMO3 SULT1A2 SLCO1B3 SLC25A13 SLC22A25 CHST2 ABCG1 AQP9 ABCD3 ABCB9 DCK GLYAT ADH7 SLC22A7 GSTA3 SULT6B1 SLC10A2 ALDH1A1 SLC16A12 ABCB6 ADH1C ABCB11 PNMT ABCG2 TAP1 HNMT SLC16A13 CYP2A13 GET3 ABCB8 CYP4F8 ABCB1 ALDH4A1 VDAC1 SULT1C2 CYP2J2 UCHL1 SLC31A1 ATP7A CYP4F11 TPMT ABCB5 NNMT KYAT1 CYP27A1 MAOA ACSL1 METTL1 G6PD UGT2B7 CYP2C18 ABCG4 CHST3 SULT1E1 ABCC11 CYP2R1 UCHL3 SLC22A2 GSTA2 SLC19A3 SLC67A1 CYP8B1 TST MGST2 SLC7A7 ALDH9A1 CYP3A4 FAAH SLC22A13 GPX5 UGT2B11 SLC7A9 ALDH3B1 PTGIS SULT1B1 CYP2S1 SERPINA7 HSD17B10 BAAT PTGS2 GPX4 ATP6V0C SLC19A2 ABCA2 SLC5A6 AGXT SLCO1A2 ABCF2 GSTM2 CYP2F1 SLC16A10 RXRA GZMB ORM2 NAT1 SLC22A8 NQO2 SLC2A3 TPSG1 ABCE1 ACSL4 ABCC6 HPRT1 GZMA CHST11 GPX3 ALDH5A1 CEL TYMS SLC19A1 UGT2B28 SLC22A4 UGT8 SLC15A2 DPYD CHST5 ABCA9 SPG7 SLC7A6 SLC16A3 GSTO1 PON2 ABCD1 ALDH1A3 ABCC12 SULT2B1 ALDH1A2 ALDH1B1 SLC16A5 AHR CYP2A7 UGT1A8 GSTA4 SLC16A14 CYP2W1 ABCA4 GSTT2 DDOST TAP2 CYP17A1 SLC28A3 SLC29A2 MGST3 FMO1 SRRT CHST7 UGT1A9 AKAP9 AS3MT MGST1 SLCO1B1 SLC5A1 ORM1 ABCC5 CDA ABCC9 SLC22A1 CYP39A1 ABCA12 SLC22A11 SLC15A1 PPARG ABCC4 ABCC1 GSTM1 SLC16A7 SULT1A3 SLC22A14 UGT2B10 ALDH3A2 ACSM2B ABCB10 UGT1A3 CHST4 CYP4F12 ALDH3B2 AQP7 SLC28A1 UGT1A5 ADH5
